Paper: PMC5295425
Gene lists read by software from the paper's tables and supplementary files (Rummagene). Names were converted to human gene symbols, whatever the organism studied; row order is not kept.

Column: oncotarget-07-58203-s003.xlsx-Correlation_EPHA7_PRC_genes-Unnamed_1
Caption: for the human follicular lymphoma and medulloblastoma datasets, but not for the glioblastoma datasets (**Supplementary Information File S2**)
Genes (21): BMI1 CBX2 CBX4 CBX6 CBX7 EED EZH1 EZH2 PCGF1 PCGF2 PCGF3 PHC1 PHC2 PHC3 RBBP4 RBBP7 RING1 RNF2 RYBP SUZ12 YAF2

Column: oncotarget-07-58203-s003.xlsx-Correlation_EPHA7_PRC_genes-Unnamed_6
Caption: for the human follicular lymphoma and medulloblastoma datasets, but not for the glioblastoma datasets (**Supplementary Information File S2**)
Genes (20): BMI1 CBX2 CBX4 CBX6 CBX7 CBX8 EED EZH1 EZH2 PCGF1 PCGF2 PCGF3 PCGF5 PCGF6 PHC1 PHC2 PHC3 RING1 RNF2 SUZ12

Column: oncotarget-07-58203-s003.xlsx-Correlation_EPHA7_PRC_genes-Unnamed_10
Caption: for the human follicular lymphoma and medulloblastoma datasets, but not for the glioblastoma datasets (**Supplementary Information File S2**)
Genes (21): BMI1 CBX2 CBX4 CBX6 CBX7 CBX8 EED EZH1 EZH2 PCGF1 PCGF2 PCGF3 PCGF5 PCGF6 PHC1 PHC2 PHC3 RING1 RNF2 RYBP SUZ12
